Paper: PMC12575759
Source: Rummagene, which extracts columns of genes from supplementary tables. Genes are given as human symbols even where the study used another organism, and not in the table's order.

Column: 41598_2025_21931_MOESM1_ESM.pdf-0-Unnamed_0; 41598_2025_21931_MOESM1_ESM.pdf-1-Unnamed_0; 41598_2025_21931_MOESM1_ESM.pdf-2-Unnamed_0; 41598_2025_21931_MOESM1_ESM.pdf-3-Unnamed_0
Genes (7): ASAH1, TFF2, TDO2, MTR, MCAT, MGAM, CALR
